Paper: PMC13802869
Gene lists read by software from the paper's tables and supplementary files (Rummagene). Names were converted to human gene symbols, whatever the organism studied; row order is not kept.

Column: v1.xml-Table_1-Enzyme
Genes (6): CYP2C19 CYP2C9 CYP2D6 CYP3A4 NAT2 TPMT
